Paper: PMC11302569
Gene lists read by software from the paper's tables and supplementary files (Rummagene). Names were converted to human gene symbols, whatever the organism studied; row order is not kept.

Column: ijmsv21p1824.nxml-Table_1-Unnamed_0
Genes (6): BRAF, CTNNB1, MRC1, PIK3CA, PTEN, SMAD4
